Source: Rummagene, which extracts columns of genes from supplementary tables. Genes are given as human symbols even where the study used another organism, and not in the table's order.

Genes (9): SPRR2B, GPR15LG, SPRR2G, S100A7, HAL, LCE3D, WFDC12, IL36G, S100A9
Column: v1.xml-Table_1-Up-regulated_Genes

Paper: PMC2783967
